Paper: PMC4652207
Gene lists read by software from the paper's tables and supplementary files (Rummagene). Names were converted to human gene symbols, whatever the organism studied; row order is not kept.

Column: srep16961.nxml--geNorm; srep16961.nxml--BestKeeper; srep16961.nxml--Unnamed_5; srep16961.nxml--Unnamed_7
Caption: based on their average expression stability (M-value), as shown in Tables 2, 3 and **4**  Average stability values (SV) of the nine candidate reference genes are shown for leaves inoculated with low and high dose of Pseudomonas syringae pv. actinidiae inoculumSVGAPDHPP2AACTUBC9eEF-1aCYPGLO7ASANDTUB
Genes (6): GAPDH, PPIG, PTPA, RSAD2, TUB, UBE2I
